Paper: PMC7464240
Gene lists read by software from the paper's tables and supplementary files (Rummagene). Names were converted to human gene symbols, whatever the organism studied; row order is not kept.

Column: genes-11-00914.nxml--a
Caption: and STAT3. Ranked values of these genes for each metric are presented separately in **Table 3**  Top communicative genes (module 2) ranked based on a. degree, b. eigenvector, c. stress, d. betweennessGene SymbolSTAT3EGFMAPK14IL1B
Genes (7): CXCL8 EGF H2AX IFNG IL1B STAT1 STAT3

Column: genes-11-00914.nxml--c
Genes (6): EGF H2AX MAPK14 MCL1 STAT3 UBE2N
